Paper: PMC8049788
Gene lists read by software from the paper's tables and supplementary files (Rummagene). Names were converted to human gene symbols, whatever the organism studied; row order is not kept.

Column: 6647122.f1.docx-0-Gene_marker
Caption: Supplementary Table 1: correlation analysis between SHMT2 and related gene markers of immune cells  Click here for additional data file
Genes (24): BCL6, CCR4, CCR7, CCR8, CD4, CD59, CSF1R, CTLA4, CXCR4, FCER2, FCGR2A, FOXP3, GATA3, GZMB, IFNG, IL21, ITGAM, LAG3, PDCD1, STAT1, STAT4, STAT5B, TGFB1, VSIG4

Column: 6647122.f1.docx-0-Gene_marker_1
Caption: Supplementary Table 1: correlation analysis between SHMT2 and related gene markers of immune cells  Click here for additional data file
Genes (22): CCR7, CD1C, CD40, CD59, CD80, CXCR4, CXCR5, HLA-DPA1, HLA-DPB1, HLA-DQB1, HLA-DRA, IRF5, ITGAM, ITGAX, KIR2DL1, KIR2DL3, KIR2DL4, KIR3DL1, KIR3DL2, KIR3DL3, THBD, TLR4
